Paper: PMC11555702
Gene lists read by software from the paper's tables and supplementary files (Rummagene). Names were converted to human gene symbols, whatever the organism studied; row order is not kept.

Column: BST-52-1995.nxml-Table_1-Family
Genes (10): CHD2 CHD4 CHD5 CHD7 CHD8 CHD9 EP400 INO80 SMARCA4 SMARCA5

Column: BST-52-1995.nxml-Table_1-Remodeller
Genes (6): CHD1 CHD3 CHD6 SMARCA1 SMARCA2 SRCAP
